Paper: PMC9227240
Source: Rummagene, which extracts columns of genes from supplementary tables. Genes are given as human symbols even where the study used another organism, and not in the table's order.

Column: pharmaceutics-14-01170.nxml--Formula
Caption: The kinetic study (**Table 4**)  The kinetic study of the in vitro release of 6-G, 6-G/HPβCD complex and 6-G-loaded ENsF1F2F3F4F5F6F7F86-G6-G/HPβCD complex
Genes (6): ATP5PF, F2, F3, F5, F7, F8
